Paper: PMC11603168
Gene lists read by software from the paper's tables and supplementary files (Rummagene). Names were converted to human gene symbols, whatever the organism studied; row order is not kept.

Column: 41467_2024_54717_MOESM1_ESM.pdf-34-Target
Genes (25): ARL14, CFHR5, CPTP, CUL1, DLL1, DPH5, EGLN2, ERP29, FUT9, HDAC8, HNF4A, IFT22, IGF1, IGFALS, IGFBP3, ITM2A, MOB3B, NNAT, OLR1, PDCL2, PXDC1, RGS1, SUMF1, TPGS2, VCX

Column: 41467_2024_54717_MOESM1_ESM.pdf-37-PLD5
Genes (7): EPHA4, FLRT2, ISLR2, ROBO2, ROR1, SNX1, UNC5B

Column: 41467_2024_54717_MOESM1_ESM.pdf-38-Unnamed_0
Genes (5): ARPP21, CILP2, IGF1, ITM2A, NGRN

Column: 41467_2024_54717_MOESM1_ESM.pdf-39-Unnamed_1
Genes (7): BRD2, IGF1, ISL1, MOB3B, STMN4, THBS3, TPGS2
